Paper: PMC12135285
Source: Rummagene, which extracts columns of genes from supplementary tables. Genes are given as human symbols even where the study used another organism, and not in the table's order.

Column: 12014_2025_9545_MOESM1_ESM.xlsx-FinnGen_Olink-exposure; 12014_2025_9545_MOESM2_ESM.xlsx-FinnGen_Olink-exposure
Genes (774): UMOD, AOC3, ART5, SCARA5, TNXB, PVR, THBS2, PAMR1, LGMN, TREM2, LRG1, PROCR, TCTN3, DDC, PIK3AP1, RNASE1, RET, NT5C, CALCOCO1, TNFRSF11A, VEGFA, SDK2, LAYN, REG3G, HS1BP3, KLK12, GDNF, FGFR4, SPRR3, GLB1, APOL1, PRAP1, GASK1A, TCN1, HSPA1A, FBP1, LILRA5, CSTB, LAIR2, TNFSF10, RARRES2, RGMB, KHK, ALDH3A1, BMP10, PON1, SELP, PLG, ITGA11, PSAPL1, DNM1, GFRA1, ITGBL1, FCER2, GFRAL, GIMAP7, SGSH, PHACTR2, TF, ITIH4, IFNAR1, LYPD8, DKKL1, CA13, TGOLN2, GSTT2B, OSMR, SERPINI1, ENDOU, DPEP2, TEX101, TMPRSS5, ABHD14B, DCBLD2, MGMT, IL18R1, SERPINA4, BRSK2, BST1, TPMT, BLMH, GLIPR1, RIGI, MIA, ACHE, BPIFB1, NME3, PODXL, AHSG, GGACT, ACY3, SMPD1, ADAMTSL5, CANT1, IGF2R, HNMT, APOBR, GP1BA, APPL2, BCHE, FAM3C, MELTF, SORCS2, PMM2, LAG3, RGMA, F13B, NPPB, DNER, PPCDC, PRKG1, TREH, NAGA, PTPRS, RARRES1, GC, GRIK2, LYZL2, KIRREL2, EGFL7, HRG, ART3, PILRA, SLURP1, DPP7, HSD17B14, LILRB1, MEP1A, KLK15, NAAA, LCP1, PDGFRA, ANPEP, ENG, IDO1, NT5E, LILRA2, SELL, INHBC, C1QTNF6, NINJ1, ULBP2, MSMB, LGALS8, FGFBP2, PI3, GFRA2, SERPINE2, DPT, TNFRSF13C, MBL2, CTSD, LEPR, EPPK1, SCARF1, WFIKKN2, AFP, HLA-E, MANSC4, IL12B, CYTL1, SCG3, PXN, ADH1B, GIMAP8, SOD3, TXNDC15, PAXX, TMEM132A, LECT2, CTSS, HS6ST1, THY1, ATRAID, NID2, KYNU, KIR3DL1, GPNMB, FCRLB, CA5A, ASGR2, CA12, SERPINA1, LGALS1, ADGRE1, LCAT, FGF2, VMO1, GPC1, FST, SAA4, MST1, MLN, AMY2B, KLK1, LAMP3, FGF5, ACY1, PCSK7, KLK14, KLK8, MMP7, SCPEP1, IL22RA1, ADGRD1, BTN1A1, PLA2G4A, PKLR, PGLYRP2, LMOD1, ENTPD5, SCARB2, RNASE3, FCGR2A, PRG3, CDH5, CTSB, CST7, KAZALD1, SPINK5, FCER1A, CYB5R2, ADAM23, GGH, LPL, HMCN2, CXCL16, RNASE10, SEL1L, NT5C3A, SPARCL1, GRHPR, CDH6, TFF1, C7, C9, F11, SERPINA12, ICAM5, PTPRH, IL34, GNLY, KYAT1, ATRN, GNAS, HGFAC, ACYP1, GP2, ITIH3, IL1R1, BTN3A2, GLT8D2, ALCAM, IL7R, SPINK1, F2R, IL31RA, CAMKK1, LILRB4, PVALB, LY75, AARSD1, GRN, KEL, SNX15, ICOSLG, EGFLAM, CST6, IL17RA, SCN4B, DSC2, CTSE, F10, MAN2B2, AMN, EHD3, GLRX, EDDM3B, SNCG, AHCY, CTRC, NPTXR, BPIFB2, PKD1, GSTA1, DDT, PBLD, KLK11, F7, TNFRSF10A, IL18, QPCT, LXN, VAV3, MET, PENK, AFAP1, ICAM1, BCAN, CRIPTO, VNN1, MMP12, FGFBP3, FLRT2, CTSF, GIPC2, DPEP1, MCAM, FCN1, HDGF, IL17D, PCDHB15, FCGR2B, F2, REG1B, MARCO, MSRA, FAM3B, NFASC, BOLA1, ANXA2, TREML2, PDGFRB, PDCD1LG2, HAVCR2, PTS, FLT1, LTBP3, DNPH1, TYMP, TBC1D17, NCR1, SERPINF1, IL17F, FCRL6, AHNAK2, C5, EPHB4, MEGF9, OMP, ADAM22, NFKBIE, PDIA5, FUCA1, SIGLEC6, PI16, CTSC, FN1, HSBP1, SIGLEC9, PDE5A, MILR1, SCARF2, ERBB4, LGALS3, ITIH1, AGRP, TNFRSF6B, MYOC, AGRN, MFGE8, LAIR1, IL12RB1, PLA2G15, BPIFA2, MEP1B, SERPINA9, HJV, PCDH9, TGFBI, LRRC37A2, NUDT2, GNPDA2, SPINK2, PRSS22, GALNT2, IGFBPL1, MUC2, FCRL1, PIGR, OCLN, LPO, ODAM, NID1, GGT5, AIF1L, RECK, MERTK, BST2, ADA, LTA, FOLR3, SERPINB8, IL16, GP6, NPTX1, ARHGEF10, NCR3LG1, SIGLEC5, ZP3, ENTR1, NELL2, PNLIPRP1, LYPD3, FKBP5, DPP6, TP53I3, RAB44, DKK3, PRSS27, PRTFDC1, PHYKPL, CXCL5, LRIG1, FAM3D, SFTPA2, GPC5, IL19, B3GNT7, SELPLG, SERPINA11, AGXT, RBKS, MEGF10, NRP1, FBN2, GBP1, LHPP, LY9, PCSK9, GRP, PM20D1, LCN15, GZMH, HS3ST3B1, ASPSCR1, DSG2, GGT1, LSP1, ADAM8, TCN2, DLL1, OPTC, MCFD2, KLK13, TGFB1, BCAT1, C1QTNF5, RETN, SPINK4, FLT4, SPINK6, ASPN, QSOX1, SHMT1, ADAM15, VWC2, FXYD5, KIAA0319, PRND, DBH, C2, NAGK, IL2RA, HPGDS, MICALL2, F3, GSR, HPSE, NHLRC3, MUC13, PCDH17, KDR, IL1RN, CTSH, CTRB1, GCNT1, B4GALT1, THTPA, KLK4, LBP, VSNL1, CST5, RNASE6, C1QTNF1, OBP2B, ADAMTS4, IL17RB, MMP1, IMPA1, IDI2, ENTPD6, ITGA2, PDCD5, ESAM, OLFM4, ASAH2, LAMB1, ADGRB3, IGDCC4, TNFSF14, ACP6, IL4R, VIT, NTRK3, PADI4, XCL1, TMEM25, THOP1, FCN2, CST3, LY6D, ERBB2, IGSF21, TNFRSF10C, PIK3IP1, CA6, LIPF, TBCA, SPON1, MATN2, PEPD, DRAXIN, EFHD1, ACAA1, SSC5D, TSPAN8, SMPDL3A, DCC, ITPA, GSTA3, PROK1, F12, NOS2, FUT8, ARG1, ENPP7, IL33R, PRTG, LRPAP1, ADAMTS13, LRP11, C1QL2, LYVE1, FCRL2, KLRD1, LPA, MMP3, DDAH1, ABO, DLK1, NPTX2, BTN2A1, IGFBP7, PTH1R, ASAH1, DAPK2, ENO1, CST1, KLKB1, CA4, AMPD3, SMOC2, LEFTY2, REG1A, NAPRT, CTSV, GLO1, RELT, GALNT3, IL5RA, PGLYRP4, PARK7, AGT, MATN3, NOTCH2, WASHC3, NPL, BTD, LRRN1, PINLYP, HSPB1, SLAMF8, POSTN, ICAM3, ANGPTL4, HLA-DRA, RNASET2, C1QTNF9, DSCAM, ECM1, PLXDC1, IL20RB, NCAM1, FAP, TPK1, DPP4, IL1RAP, HPCAL1, GBP4, APOD, GALNT5, SPAG1, S100A4, NPHS1, SIRPA, MAMDC4, PNLIPRP2, PLB1, NCAM2, ALPP, GAS6, PAEP, CTBS, VNN2, DRC8, TIMP3, LILRA6, OXT, TYRO3, GSN, EPHB6, TFPI, NECTIN2, CXCL6, KLRK1, RNASE4, MSR1, VSTM1, DBI, STAB2, DNAJB6, C1QA, HSPG2, FGL1, INPP5D, NAGPA, FCRL3, FAS, PAM, MOCS2, IL15RA, FAM20A, ENTPD2, EDAR, PSCA, MMP10, LRRC38, SLAMF7, SFTPD, IFI30, PON2, VASN, ADGRE2, MMP13, KIR2DL3, ARHGEF5, NMI, ROR1, FRZB, PGD, APOE, PER3, ARSB, ITGAM, OGN, PRELP, HDDC2, STX7, PLA2G2A, KLK6, ACP5, LILRB2, BLVRB, SIGLEC10, ECHDC3, ENPP6, MDGA1, APEX1, HYAL1, PLXNB2, GMPR, SH3GLB2, CTHRC1, CA9, BTC, INSL4, SUMF2, GZMB, PILRB, LTBR, IL32, GIPC3, PLA2G7, HAVCR1, CXCL1, PODXL2, AAMDC, PYY, SIGLEC8, IL6R, REG4, QDPR, KLK7, NRCAM, IL10RB, NECTIN4, ACE, FCAR, ASRGL1, ARSA, DSG3, FCAMR, SBSN, GUCA2A, IL1R2, REN, VCAN, OSCAR, TLR3, AOC1, PLTP, KLRF1, VSIG10, ANG, IGFBP3, GHR, MFAP4, ADAM12, TPSD1, EPHA1, FETUB, ADGRE5, ENPP2, LILRB5, ENPP5, MPO, ADAMTS8, SUSD2, MASP1, AMIGO2, TFRC, PSMD9, ANGPTL1, INHBB, FCGR3B, ADA2, SUSD5, HLA-A, RIDA, BCAM, CTSZ, KLK10, TIMP4, DXO, LACTB2, KLB, GALNT10, NELL1, APOH, HSDL2, C8B, GPIHBP1, IL36R, ACVRL1, PCDH12, AMY2A, CAPG, GM2A, FABP1, PXDNL, SERPING1, MAMDC2, MIF

Column: 12014_2025_9545_MOESM1_ESM.xlsx-FinnGen_Somascan-exposure; 12014_2025_9545_MOESM2_ESM.xlsx-FinnGen_Somascan-exposure
Genes (750): NELL1, MATN4, CBLN1, LILRA2, SAA2, MANSC1, TTPAL, EPS8L3, SCUBE3, LRRN1, KDR, F10, PRTFDC1, C1QL1, CRYZ, IGLL1, LILRB1, CPNE1, NUDT16, PI3, ACYP1, SIGLEC7, SERPING1, BCAM, AGRN, LRRC15, FBLN7, CLSTN1, TP53I3, LILRA4, QSOX2, PPIC, CHST11, CST2, ST3GAL6, NID2, ADAM23, DNAJC30, SPINK4, CNRIP1, APOH, CCDC134, CD14, AGT, CHN1, GPX7, ST6GAL2, CDCP1, PLG, PSAPL1, POMGNT2, CFHR2, ADA2, BCAN, ATF6B, SMPDL3A, KLK10, BCHE, ATXN3, CCL18, PRCP, CA8, ITIH1, F13B, PGP, PPIE, PCSK7, SECTM1, ROR1, B3GLCT, FREM1, GFRA1, PSG5, CD46, EPHA1, CHMP4A, MRI1, NQO1, CPXM1, ERO1B, LEPR, VIT, PTGR1, APMAP, ARL3, MST1, B4GALT2, SPARCL1, COL10A1, BTN3A2, FCRL1, C1QTNF4, S100A12, TCN1, REG3G, ALDOB, SLAMF7, PPID, UGT1A6, ATIC, SHARPIN, YWHAB, SH3GLB2, B4GALT6, POGLUT1, CNTN4, LRIG3, GAA, CTSC, ANG, TIMP3, WARS1, IGSF8, LEFTY2, GSTP1, OXSR1, TSTD1, VSIR, CST5, KLK7, CAB39L, H6PD, KLK11, GSTM3, CFHR1, ACE, ACADM, LRP4, STX7, F7, SNCA, VEGFA, CFH, EPHB6, PADI4, NUDT9, AOC3, HAVCR2, OAF, BTNL8, KNG1, PPIL1, PMM2, ADAMTS5, NOTCH2, SERPINA4, STARD10, CST3, SERPINA3, ASPSCR1, CSTB, MPO, COL6A1, ANTXR2, ECM1, LY9, IDI2, ITIH4, COLEC11, ANKRD16, FUT5, S100A6, IL17RB, CMPK1, CD55, SERPINA12, SPON2, KIAA1549L, DDR1, ACHE, ASIP, CLYBL, CPN2, AZGP1, TMPO, FAS, F11, PRSS3, ALAD, GPC1, SFTPD, FOLR1, PIGR, KIR2DL4, TNR, IL17RD, SERPINF2, CBR3, COLGALT1, FAM171B, TLR3, CDNF, CD177, OBP2B, KIR2DL3, RELT, ESD, FABP1, MASP1, VWF, VSTM1, CHIT1, SCPEP1, RIDA, SFTPB, LILRA1, A4GALT, ENPEP, IDH1, QPCTL, CD209, CD274, RELN, LILRA6, CPPED1, ITIH2, CFHR4, FAM3B, ADGRE2, TTC9, SELL, HLA-C, SOD3, ICOSLG, SLAMF6, RAB5A, TCL1A, PLXNB2, PRTG, THBS2, B3GNT8, GPNMB, CLSTN2, CNTN6, NTN1, SPATA20, SRGN, SIGLEC9, RNPEP, B3GAT1, HEBP1, SIGLEC6, ACAN, PROC, CD300C, FETUB, SPINT3, HP, SIRPA, DEFA3, MX1, GALNT4, MIA, PTGFRN, HAVCR1, IL36R, NAAA, C1QTNF9, GLTPD2, SPINT2, COL2A1, ENTPD6, LILRA5, QDPR, PLTP, SERPINF1, AMIGO1, GSTA1, MAPK3, MATN3, LACTB2, TREM2, C19orf53, PPM1F, ADGRD1, GSTM1, DCC, LIPN, TGFB1, RPN1, PMEL, PPIH, SFRP5, NCAM2, FN3K, NUDT15, OXT, WFDC1, HDHD2, A1BG, TCP11L1, REG1B, APOL3, TLR10, PSG9, FGL1, HRG, CALCB, THY1, NT5E, CST1, TPSB2, INHBB, DKK3, CA10, BOLA1, PCSK1, BTD, SVEP1, QSOX1, ISLR2, MBL2, AHSG, SERPINA10, UGT1A1, CFHR5, CNTN1, FCRL4, CNDP1, BPNT1, C7, C4BPA, TGM3, NTM, CA6, CRNN, DKK2, NTAQ1, BDH2, PARK7, LGALS3, TMEM106B, CCL16, ASAH2, CTRB1, SERPINA1, CRHBP, C1S, CKM, ACY1, CFI, COA4, SNX15, FCRLB, C1QC, CLEC12A, ROR2, P4HB, WFIKKN2, MANSC4, GM2A, AOC1, HINT1, MVB12B, RTP4, KYNU, CLEC11A, MMP8, LTK, TIRAP, AGFG2, C2, PROS1, PRRX1, FN1, C5, TPSAB1, CTHRC1, APOE, GALNT14, FABP2, OSMR, IL15RA, NMB, CCL3, AAMDC, CTSB, LYZ, BCAT2, VEGFC, KLK13, C8G, PDHX, TFF1, GSTM4, LGR5, MDGA2, FCN3, GNPTG, PCSK9, NTNG1, ACAT2, ENO3, NCF1, DPT, CBLN2, CDON, FGFBP3, MGMT, GIPC2, MSMB, THG1L, GIMAP4, APOL2, ADGRF5, CAT, CD109, INHBC, CRTAM, DPEP1, APOL1, MGP, TNXB, GLRX2, ISG15, BPI, ENTPD5, NFASC, MANBA, PTPA, CSF2RB, RGMA, PDGFRB, SPINK7, FBP2, PDIA5, FUT3, CAPG, MLN, LBP, POGLUT3, CD33, CYB5D2, CNTN2, GSTZ1, DPP7, IL17RA, QPCT, DCPS, ATP1B2, IL18R1, SCG3, PGLYRP2, MICB, GP1BA, HSDL2, NIF3L1, RNASE6, LRIG1, CNTN5, RMDN1, MERTK, VNN2, CHI3L1, HIBCH, MARCO, ART4, FAHD1, CCL7, SMOC2, PLXND1, KREMEN1, MMP1, CTRB2, REG1A, SULT1A1, TAPBPL, APOB, RNASE3, ERAP2, GP6, GFRAL, IL1RAP, ADH7, SMPD1, UGDH, LCT, RARRES1, PIP, IGFBP7, INPP5D, PCYOX1, OLFM2, GLDN, PRKCSH, FCRL3, ITIH3, IL6R, LRPAP1, GGT5, GSTO1, LZTFL1, SIGLEC12, GLIPR2, CD300LG, GPC5, ATRN, SIGLEC14, ABO, IGFLR1, LRP11, CD8A, ICAM5, NPTXR, HSP90B1, ACP6, MMP12, SH3PXD2B, LHB, CD7, SERPINE2, IL11RA, TREM1, SEMA5A, GZMB, PLXNA1, NCR3, FCER2, FAM177A1, LILRB2, CFB, SRA1, HSPB1, CRISP2, VTN, FUT8, PREP, CYB5R2, GFRA2, TECTB, PSMB4, CST6, ASPN, FKBP7, SEMA6D, GHRL, RPIA, GKN2, MAX, PDCD5, GSN, IL27RA, PGM1, TTLL12, COCH, NPL, FCN1, BPNT2, KLB, PROK2, C3, PDGFRL, CTSH, FCGR2A, SAA1, GLT8D2, RARRES2, FRZB, COL6A2, SDF2, HNMT, SEMA4D, FCGR2B, CHD1L, AMY2B, CNTNAP2, EBI3, SIGLEC11, TPST1, PPT1, EGFLAM, GGH, CR1, THSD1, LAMC2, EFNA1, NAGK, AIF1L, FLRT3, ALPG, NAGPA, FAH, TNC, APOA5, EPHB1, ENPP7, SERPINB8, LRFN4, SIGLEC5, BST1, GCA, HABP2, SDCBP2, CCL15, CCL8, NT5C, MDGA1, MMAB, ACYP2, COMMD10, ME1, PDCD1LG2, CCL25, CD300A, MANEA, ART3, IFNAR1, NMRAL1, SCN3B, FAM151A, CPTP, RAET1L, GAS6, CILP2, CPA4, BTN2A2, IGFBP3, CTSS, FCN2, AP1G2, SERPINA5, ACVRL1, SELP, ECI1, DDOST, SWAP70, MFAP2, PCOLCE2, HGFAC, CCN4, C6, GREM1, ANGPTL1, CYP2C19, LIPG, GSS, SPINK6, PLEKHO2, IL16, SERPINA11, TPPP3, NPPB, IL5RA, TXNDC15, KLK14, LILRB5, SLITRK3, FLRT2, SIRPG, FUCA1, SCARF1, MICA, CRTAC1, PENK, PROCR, SNX11, MMP7, CRIPTO, MYOC, NUDT2, LILRB3, GSTA2, MMP10, TNFAIP6, TMEM132A, ERAP1, HCLS1, PILRA, GNLY, POFUT1, CHRDL2, PLXNC1, CPQ, CLN5, ZBP1, ARSB, IGF2R, GHR, ENPP2, COL11A2, GNPNAT1, BTN3A3, AMY1A, CTSE, MSR1, ALB, SAA4, TMEM190, AKR1B1, CAPN2, CYTL1, ICAM1, CRLF1, GRAMD1C, CCL23, CCL14, ITPA, BPIFB1, IL10RB, PLA2G2A, HDGF, SEMA3E, GLCE, AKR1C4, GXYLT1, MDP1, ACP5, PAM, IL1R2, CST4, MTHFS, POFUT3, FTCD, XCL1, SPAG7, MXRA7, TIMP4, FCGR3A, SIRPB1, ENGASE, S100A7, CNTFR, HPGDS, TYMP, NRP1, OGN, SH3BGRL3, MAN2B2, GNMT, ICAM4, KLK8, AKR1A1, RNASET2, ADAMTS13, AMY2A, NAXE, SGSH, EPHB2, SPON1, ANXA4, ENPP5, TCN2, CDH11, F5, NT5C3B, SHMT1, ALPP, SELENOF, IL18RAP, NPW
